Paper: PMC7247832
Gene lists read by software from the paper's tables and supplementary files (Rummagene). Names were converted to human gene symbols, whatever the organism studied; row order is not kept.

Column: fgene-11-00427.nxml--Gene
Caption: three hub genes that were used in Equation 1 to calculate the risk scores (**Table 1**)  Multivariable Cox regression analysis of the three-hub gene signatureBUB1BCDC25ACDCA5CENPADKC1NCAPHRAD51SKA3SPAG5TIMELESS
Genes (10): BUB1B, SKA3, NCAPH, CENPA, TIMELESS, CDCA5, DKC1, SPAG5, RAD51, CDC25A
